Gene lists read by software from the paper's tables and supplementary files (Rummagene). Names were converted to human gene symbols, whatever the organism studied; row order is not kept.

Genes (5): IL6 C4A IRF6 FABP2 IL10
Column: v1.xml-Table_4-Unnamed_0

Paper: PMC13500300
